Source: Rummagene, which extracts columns of genes from supplementary tables. Genes are given as human symbols even where the study used another organism, and not in the table's order.

Genes (8): SLF2, NSMCE2, SMC6, SLF1, NSMCE1, SWI5, SMC5, NSMCE3
Column: 41564_2022_1264_MOESM9_ESM.xlsx-Extended_Data_1A-GFP_Cells_Polyclonal_Ensemble; 41564_2022_1264_MOESM9_ESM.xlsx-Extended_Data_1B-GFP_Cells_Clonal

Paper: PMC9712108
